Paper: PMC8289869
Gene lists read by software from the paper's tables and supplementary files (Rummagene). Names were converted to human gene symbols, whatever the organism studied; row order is not kept.

Column: 41598_2021_94128_MOESM2_ESM.xlsx-Sheet1-Supplementary_Table_2
Caption: from the Gene Set Enrichment Analysis (GSEA). The gene set contained a total of **2**  Supplementary Table 2
Genes (150): ACKR3 ADM ADORA2B AK4 AKAP12 ALDOA ALDOB ALDOC ANGPTL4 ANXA2 ATF3 ATP7A B3GALT6 BCAN BCL2 BGN BHLHE40 BNIP3L BRS3 CA12 CAV1 CAVIN1 CCN2 CCNA2 CCNG2 CDKN1A CDKN1B CDKN1C CHST3 COL5A1 CP CXCR4 DCN DDIT3 DDIT4 DUSP1 EFNA1 EFNA3 EGFR ENO1 ENO2 ENO3 ERO1A ETS1 EXT1 F3 FBP1 FOS FOSL2 FOXO3 GAA GALK1 GAPDH GAPDHS GBE1 GCK GCNT2 GLRX GPC1 GPC3 GPC4 GPI GRHPR GYS1 HEXA HK1 HK2 HMOX1 HS3ST1 HSPA5 IER3 IGFBP1 IGFBP3 IL6 IRS2 JUN KIF5A KLF6 KLHL24 LDHA LDHC LOX MAFF MAP3K1 MIF MT1E MT2A MYH9 NAGK NCAN NDRG1 NDST1 NDST2 NEDD4L NFIL3 NR3C1 P4HA1 P4HA2 PCK1 PDGFB PDK1 PDK3 PFKFB3 PFKL PFKP PGAM2 PGF PGK1 PGM1 PGM2 PHKG1 PIM1 PKLR PLAUR PLIN2 PPARGC1A PPP1R15A PPP1R3C PRDX5 PRKCA PYGM RBPJ RORA RRAGD S100A4 SCARB1 SDC2 SDC3 SDC4 SELENBP1 SERPINE1 SIAH2 SLC2A1 SLC2A3 SLC2A5 STBD1 STC1 STC2 TGFB3 TGFBI TGM2 TKTL1 TMEM45A TNFAIP3 TPI1 UGP2 VEGFA VHL VLDLR ZFP36

Column: 41598_2021_94128_MOESM3_ESM.xlsx-Sheet1-Supplementary_Table_3_The_reported_immunosuppressive_cytokines
Caption: We further examined the expression levels of the immunosuppressive cytokines (Supplementary Table **3**)  Supplementary Table 3
Genes (42): ARG1 ARG2 BTLA CCL2 CCL28 CD160 CD244 CD274 CD48 CTLA4 CXCL12 CXCL8 DNMT1 EDNRB EZH2 HAVCR1 HAVCR2 ICAM1 IDO1 IDO2 IL10 IL13 IL4 LAG3 LAIR1 LGALS9 MICA MICB NECTIN3 NOS1 NOS2 NOS3 PDCD1 PDCD1LG2 SMC3 TGFB1 TIGIT TIMD4 TNFRSF14 VEGFA VSIR VTCN1

Column: 41598_2021_94128_MOESM1_ESM.xlsx-Supplementary_Table_1-Supplementary_Table_1
Caption: 200 genes, which had been found upregulated in response to hypoxia microenvironment (Supplementary Table **1**)  Supplementary Table 1
Genes (201): ACKR3 ADM ADORA2B AK4 AKAP12 ALDOA ALDOB ALDOC AMPD3 ANGPTL4 ANKZF1 ANXA2 ATF3 ATP7A B3GALT6 B4GALNT2 BCAN BCL2 BGN BHLHE40 BNIP3L BRS3 BTG1 CA12 CASP6 CAV1 CAVIN1 CAVIN3 CCN2 CCN5 CCNA2 CCNG2 CDKN1A CDKN1B CDKN1C CHST2 CHST3 CITED2 COL5A1 CP CSRP2 CXCR4 DCN DDIT3 DDIT4 DPYSL4 DTNA DUSP1 EDN2 EFNA1 EFNA3 EGFR ENO1 ENO2 ENO3 ERO1A ERRFI1 ETS1 EXT1 F3 FAM162A FBP1 FOS FOSL2 FOXO3 GAA GALK1 GAPDH GAPDHS GBE1 GCK GCNT2 GLRX GPC1 GPC3 GPC4 GPI GRHPR GYS1 HACL2 HAS1 HDLBP HEXA HK1 HK2 HMOX1 HOXB9 HS3ST1 HSPA5 ID1 IDS IER3 IGFBP1 IGFBP3 IL6 INHA IRS2 ISG20 JMJD6 JUN KDELR3 KDM3A KIF5A KLF6 KLF7 KLHL24 LALBA LARGE1 LDHA LDHC LOX LXN MAFF MAP3K1 MIF MT1E MT2A MXI1 MYH9 NAGK NCAN NDRG1 NDST1 NDST2 NEDD4L NFIL3 NOCT NR3C1 P4HA1 P4HA2 PAM PCK1 PDGFB PDK1 PDK3 PFKFB3 PFKL PFKP PGAM2 PGF PGK1 PGM1 PGM2 PHKG1 PIM1 PKLR PKP1 PLAC8 PLAUR PLIN2 PNRC1 PPARGC1A PPFIA4 PPP1R15A PPP1R3C PRDX5 PRKCA PYGM RBPJ RORA RRAGD S100A4 SAP30 SCARB1 SDC2 SDC3 SDC4 SELENBP1 SERPINE1 SIAH2 SLC25A1 SLC2A1 SLC2A3 SLC2A5 SLC37A4 SLC6A6 SRPX STBD1 STC1 STC2 SULT2B1 TES TGFB3 TGFBI TGM2 TIPARP TKTL1 TMEM45A TNFAIP3 TPBG TPD52 TPI1 TPST2 UGP2 VEGFA VHL VLDLR WSB1 XPNPEP1 ZFP36 ZNF292
